Paper: PMC2947794
Gene lists read by software from the paper's tables and supplementary files (Rummagene). Names were converted to human gene symbols, whatever the organism studied; row order is not kept.

Column: v1.xml-Table_2-Gene; v1.xml-Table_3-Overall
Genes (9): TYR, DBH, PAH, COMT, TH, PTS, ALDH3A1, YWHAB, SLC6A3
